Gene lists read by software from the paper's tables and supplementary files (Rummagene). Names were converted to human gene symbols, whatever the organism studied; row order is not kept.

Genes (10): RPL31 DNAI2 MRPS5 SPAG6 PHB1 EEF1A1 RPS2 MRPL28 DYNLL2 RPS13
Column: mmc1.pdf-0-Antibody

Paper: PMC11719862
